Paper: PMC8885567
Source: Rummagene, which extracts columns of genes from supplementary tables. Genes are given as human symbols even where the study used another organism, and not in the table's order.

Column: v1.xml-Table_3-Rat
Genes (6): RPS15, RPS16, RPS17, RPS18, RPS19, RPS20
